Paper: PMC6560741
Gene lists read by software from the paper's tables and supplementary files (Rummagene). Names were converted to human gene symbols, whatever the organism studied; row order is not kept.

Column: 13046_2019_Article_1265.nxml--Protein
Caption: FERM NLS. After that, FAK binds to the N-terminal transactivation domain of p53 (Table **1**)  Proteins interacting with nuclear FAKNCAMPIAS1MBD2P53Mdm2NF2PTENGATA4CHIPIL-33VEGFR2Sin3ARunx1MEF2FIP200EZH2E3 ligaseSam68NS
Genes (12): GATA4 EZH2 TP53 KDR MBD2 RB1CC1 PIAS1 NCAM1 STUB1 KHDRBS1 NF2 PTEN
